Gene lists read by software from the paper's tables and supplementary files (Rummagene). Names were converted to human gene symbols, whatever the organism studied; row order is not kept.

Genes (18): F12 C6orf47 F3 F5 F11 MSH5 F2 GPANK1 PRB3 BAG6 WHR1 F8 F7 F9 ATP5PF RLN2 CLIC1 F10
Column: peerj-05-2876-s001.xlsx-Bacteroidetes_standard_curve-Plate_1; peerj-05-2876-s001.xlsx-Bacteriodes_standard_curve-Plate_1
Caption: Handling Stress and Mouse Microbiota Raw Data  Click here for additional data file

Paper: PMC5234434
